Source: Rummagene, which extracts columns of genes from supplementary tables. Genes are given as human symbols even where the study used another organism, and not in the table's order.

Genes (7): F2, F9, F5, F8, ATP5PF, F3, F7
Column: scipharm.2013.81.1101.nxml--Formulation
Caption: GGAA (X2). The factorial design layout for the nine different batches are presented in **Tab. 1A**  Formulation, drug-polymer ratio, drug entrapment, and cumulative drug release in simulated colonic fluid of nine formulationsF1F2eF3F4F5F6eF7F8F9

Paper: PMC3867243
